Paper: PMC8593620 (part 1 of 2)
Gene lists read by software from the paper's tables and supplementary files (Rummagene). Names were converted to human gene symbols, whatever the organism studied; row order is not kept.

Column: mmc1.xlsx-Sup_Table_1_-_E2_support_in_BE-Unnamed_2; mmc1.xlsx-Sup_Table_1_-_E2_support_in_BE-Unnamed_23; mmc1.xlsx-Sup_Table_1_-_E2_support_in_BE-Unnamed_34
Caption: Supplementary Material
Genes (41): AKTIP, ATG10, ATG3, BIRC6, CDC34, UBE2A, UBE2B, UBE2C, UBE2D1, UBE2D2, UBE2D3, UBE2D4, UBE2E1, UBE2E2, UBE2E3, UBE2F, UBE2G1, UBE2G2, UBE2H, UBE2I, UBE2J1, UBE2J2, UBE2K, UBE2L3, UBE2L5, UBE2L6, UBE2M, UBE2N, UBE2NL, UBE2O, UBE2Q1, UBE2Q2, UBE2QL1, UBE2R2, UBE2S, UBE2T, UBE2U, UBE2V1, UBE2V2, UBE2W, UBE2Z

Column: mmc1.xlsx-Sup_T2-C0-Supplementary_Table_2_Gene_cluster_identification_for_Figure_1
Caption: Supplementary Material
Genes (100): ADIRF, AGR2, AGR3, AKR7A3, ANXA10, ANXA11, ATP1B1, B3GNT3, BACE2, BCAS1, C19orf33, CAMK2N1, CAPN5, CD59, CD68, CDC42EP5, CEACAM5, CEACAM6, CHP1, CLDN18, COXFA4L3, CREB3L1, CTSE, CYSTM1, EFHD2, ELF3, EPCAM, EPS8L1, FAM107B, FAM3B, FAM3D, FCGBP, FTH1, FUT3, GALE, GMDS, GOLM1, GPRC5A, H2AJ, HPGD, IFI27, KRT18, KRT19, KRT7, KRT8, LCN2, LGALS3, LGALS4, LGALS9, LIPH, LLGL2, LMO7, LYZ, MAPK3, MARCKSL1, MLPH, MUC1, MUC5AC, MXD1, MYO6, NAPRT, PDE4C, PHGR1, PIGR, PLAC8, PLS1, PPDPF, PRR13, PRSS3, PRSS8, PSCA, QSOX1, RAB11FIP1, RBM47, S100P, SCNN1A, SDCBP2, SERINC2, SERPINB1, SERPINB6, SH3BGRL2, SHROOM3, SLC44A4, SMIM22, TFF1, TFF2, TJP3, TMBIM1, TMC5, TMEM45B, TMEM54, TMPRSS2, TPM1, TRIM2, TRNP1, TSPAN1, TSPAN3, TSPAN8, TST, VSIG2

Column: mmc1.xlsx-Sup_T2-C0-Unnamed_8
Caption: Supplementary Material
Genes (100): ABCC3, ABHD17C, ABLIM1, ACOX1, ADAM9, ADGRF1, ADIPOR2, ALDH1A1, AMN, ANXA3, ATP2A3, ATP8B1, BICDL2, BLVRB, C1orf116, CAPN8, CDC42EP1, CEACAM1, CLDN7, CMBL, CRACR2B, CST3, CTNNA1, CTSS, CXCL17, DEGS2, DHRS9, DNM2, EPS8L3, ERBB3, ERN2, ERO1A, ETHE1, FBP1, FOXA3, FUT2, GALNT7, GATA6, GCNT3, GDPD3, GFPT1, GPR160, H1-0, HMGCS2, LRP10, MAP1LC3A, MCU, MDK, METRNL, MISP, MMP24OS, MT1G, MUC13, MYEOV, MYH14, MYL12A, MYO5B, NANS, NDRG2, NHERF2, PCDH1, PDZK1IP1, PLA2G10, PNPLA2, POLD4, PRR15L, PRSS22, PTTG1IP, REG4, RFLNA, RNASE1, RRBP1, S100A6, SDCBP, SELENBP1, SFTA2, SLC16A3, SLC39A14, SMIM24, SNX9, SPINK1, SPINT1, SPNS2, ST14, ST6GALNAC1, STARD10, STK39, SULT1B1, SULT1C2, SYTL2, TFF3, TIMP2, TM9SF3, TMEM238L, TPM4, TSPAN13, TSPAN15, USH1C, VILL, VSIG1

Column: mmc1.xlsx-Sup_T2-C1-Supplementary_Table_2_Gene_cluster_identification_for_Figure_1_continued
Caption: Supplementary Material
Genes (96): APP, ATP1B3, BCAM, BTF3, CAV1, CAVIN1, COL17A1, CXCL14, DKK3, DLK2, DST, EEF1A1, EEF1B2, EEF2, EIF3E, GAMT, GPNMB, GPX4, IFITM3, IL18, IMPDH2, KRT14, KRT15, KRT19, LAMB3, LDHB, LY6E, MT-CO3, MT-CYB, NACA, NAP1L1, NPM1, PDLIM1, POLR1D, RACK1, RPL10, RPL10A, RPL11, RPL12, RPL13, RPL14, RPL15, RPL18, RPL18A, RPL19, RPL23, RPL24, RPL26, RPL29, RPL3, RPL30, RPL32, RPL35A, RPL37, RPL4, RPL5, RPL6, RPL7A, RPL8, RPL9, RPLP0, RPLP1, RPS10, RPS11, RPS12, RPS13, RPS14, RPS15, RPS15A, RPS16, RPS18, RPS19, RPS2, RPS23, RPS24, RPS27A, RPS3, RPS3A, RPS4X, RPS5, RPS6, RPS7, RPS8, RPS9, RPSA, SESN3, SLC1A3, SLC3A2, SLC7A1, SLC7A5, THSD4, TKT, TP53AIP1, TP63, TPT1, TSLP

Column: mmc1.xlsx-Sup_T2-C1-Unnamed_8
Caption: Supplementary Material
Genes (99): ABCA1, ADH5, ALDH3A1, ALDH3A2, APCDD1, APEX1, ASS1, BASP1, BOC, C12orf57, CALD1, CAV2, CBR1, CCNB1IP1, CDH13, CLNS1A, COL18A1, COL7A1, CTNNAL1, DAPL1, DLL1, EEF1D, EFEMP1, EGFR, EIF3F, EIF3L, EIF4B, FERMT1, FHL2, FTH1, GAPDH, HNRNPA1, HSP90AB1, HSPA2, IFI16, IGBP1, IL1R2, IMPA2, ITGB1, ITGB4, JAG2, KITLG, KRT5, KTN1, LIMA1, MT-ATP6, MT-CO1, MT-CO2, MT-ND1, MT-ND3, MT-ND4, MT-ND5, MYC, NCOA7, NFIC, NINJ1, NOB1, NOP53, PCDH7, PNRC1, PRNP, PTMS, PTPN14, RBBP8, RPL22, RPL23A, RPL28, RPL34, RPL39, RPL41, RPL7, RPS20, RPS21, RPS25, RPS28, RSL1D1, RSL24D1, RYR1, S100A2, SCPEP1, SELENOP, SH3PXD2A, SLC25A3, SLC25A6, SLC2A1, SLC38A2, SNCA, SOCS3, SOX2, SOX6, ST6GALNAC2, SVIL, SYNE2, TOMM20, TPM2, WNT10A, WNT4, WNT5B, YBX3

Column: mmc1.xlsx-Sup_T2-C2-Supplementary_Table_2_Gene_cluster_identification_for_Figure_1_continued
Caption: Supplementary Material
Genes (99): ADH7, AKR1B10, ALDH3B2, APRT, AQP3, ATP5MC1, ATP5MF, ATP5MK, BARX2, CALML3, CAPNS2, CD9, CITED4, CLCA2, CLTB, COA3, COX6C, COX7B, CRABP2, CSTA, CSTB, CTNNBIP1, DAPL1, DBI, DEFB1, DSC2, DSC3, DSG3, DSP, DYNLL1, EBPL, EIF5A, EMP2, ENSA, FABP5, FAM162A, FXYD3, GBP6, GLTP, GPR15LG, GSTA4, GSTP1, HSD17B10, HSPB1, JUP, KLK11, KRT13, KRT5, KRT6A, KRT6B, KRT6C, LAD1, LGALS7B, LRATD1, LY6D, LYPD3, MAL2, MGST2, MPZL2, MT1X, NAA20, NHP2, NMU, NUPR1, PERP, PGD, PITX1, PKP1, PPIC, PRDX1, RAB25, RHCG, RHOV, RPL35, RPS2, S100A10, S100A11, S100A14, S100A16, S100A2, S100A8, S100A9, SBSN, SERPINB13, SERPINB3, SERPINB4, SFN, SLIRP, SLPI, SPRR1B, TIMM13, TIMM8B, TMEM40, TPD52L1, TRIM29, TSPO, TXN, UQCRQ, YBX3

Column: mmc1.xlsx-Sup_T2-C2-Unnamed_8
Caption: Supplementary Material
Genes (98): AOPEP, AP2S1, ATOX1, ATP5MC3, ATP5ME, ATP5MJ, ATP5PD, ATP5PF, ATP6V1F, C19orf33, CIAO2B, COMT, COX5B, COX6A1, COX6B1, COX7A2, COX7C, COX8A, CSRP2, CYB5A, CYCS, CYP4B1, DHRS1, DMKN, DYNLT3, EIF4EBP1, EIF6, F12, GADD45GIP1, GIPC1, GJB5, GUK1, HES2, HRAS, KCNK7, KRT10, KRT16, LTB4R, MAFB, MGST1, MICOS10, MICOS13, MRPL12, MRPL20, MRPL23, MTCH2, NDUFB2, NDUFB9, NDUFC1, NDUFS5, NDUFS6, NDUFS7, NDUFS8, NECTIN1, NFE2L2, NHERF1, NME1, NOTCH3, NSG1, NUDT8, PDCD5, PGAM1, PLP2, POLR2L, POMP, PPP1R14B, PRDX2, PSMB6, PTN, PYCARD, RAB10, RAB38, RAB3D, RGS14, RPL27, RPL27A, RPL37A, RPL7, RPLP0, RPS18, RPS24, RPS6KB2, SDC1, SDHC, SERPINB5, SMAGP, SPINT2, TACSTD2, TMEM134, TMEM141, TMEM147, TMEM14A, TMEM79, TOLLIP, TPI1, TXNDC17, UQCRH, VSNL1

Column: mmc1.xlsx-Sup_T2-C3-Supplementary_Table_2_Gene_cluster_identification_for_Figure_1_continued
Caption: Supplementary Material
Genes (99): AOPEP, ATP1B3, ATP5MC3, C1QBP, CBR1, CENPW, CRABP2, DAPL1, DSC3, EEF1B2, EIF5A, FABP5, FXYD3, GSTP1, H2AZ1, HINT1, HMGB1, HMGN2, HNRNPA1, HSPB1, HSPE1, IMPA2, IMPDH2, KRT14, KRT15, KRT5, LSM5, LY6D, MRPL51, MT1X, MZT2B, NME1, NMU, NPM1, NUCKS1, PERP, PITX1, PPIA, PTMA, PTMS, PTTG1, RAN, RPL10A, RPL11, RPL12, RPL14, RPL15, RPL18A, RPL19, RPL21, RPL22, RPL23, RPL26, RPL27, RPL29, RPL3, RPL32, RPL35, RPL37A, RPL4, RPL5, RPL6, RPL7, RPL7A, RPL8, RPLP0, RPLP1, RPS14, RPS15, RPS16, RPS18, RPS19, RPS2, RPS23, RPS24, RPS27A, RPS3, RPS3A, RPS5, RPS6, RPS7, RPS8, RPS9, RPSA, S100A14, S100A16, S100A2, SERBP1, SFN, SLC25A5, SNRPD1, SNRPF, SRSF3, STMN1, TIMM13, TKT, TXN, YBX1, YBX3

Column: mmc1.xlsx-Sup_T2-C3-Unnamed_8
Caption: Supplementary Material
Genes (97): AKR1C1, ANP32B, AQP3, ATP5MC1, ATP5MC2, BIRC5, BTF3, CALML3, COX6C, COX7B, COXFA4, CSRP2, CYC1, DEK, DSG3, DSP, EBPL, EEF2, EI24, EIF4A1, EMP2, ENO1, FBL, GAPDH, H2AZ2, HES2, HMGN1, HNRNPC, HSPD1, KCTD1, LDHB, LSM3, LSM7, MRPL11, MRPL12, MRPL23, MRPL27, MRPS12, MZT2A, NACA, NDUFAF8, NDUFS5, NFE2L2, NHP2, NOP16, NUDT1, NUPR1, PHB2, PKP1, PLP2, PPP1R14B, PRDX1, PRXL2A, PTGES3, PTN, RACK1, RANBP1, RBM3, RHOV, RPL18, RPL22L1, RPL23A, RPL30, RPL35A, RPL36, RPL37, RPL41, RPL9, RPS10, RPS11, RPS12, RPS13, RPS15A, RPS21, RPS25, RPS28, RPS4X, RSL1D1, SET, SLC25A3, SLC25A6, SLC7A1, SLIRP, SNRPB, SNRPD2, SNRPE, SNRPG, SOX15, TM7SF3, TOMM22, TP53AIP1, TRIM29, TRMT112, TUBA1B, TXNDC17, UQCRH, VSNL1

Column: mmc1.xlsx-Sup_T2-C4-Supplementary_Table_2_Gene_cluster_identification_for_Figure_1_continued
Caption: Supplementary Material
Genes (100): A2ML1, ALDH3B2, ANXA1, ANXA2, AQP3, ASPG, BARX2, CALML3, CAPNS2, CDA, CDKN2B, CES2, CITED4, CLCA2, CLIC3, CLTB, CRABP2, CSTA, CSTB, CTNNBIP1, CWH43, DBI, DEFB1, DMKN, DSC2, DSG3, DSP, DUOX1, DUOXA1, DYNLT3, EMP2, EVPL, FABP5, FAM162A, FGFBP1, GBP6, GLTP, GPR15LG, HSPB1, IVL, JUP, KLK11, KLK8, KRT13, KRT4, KRT6A, KRT6B, KRT6C, LAD1, LY6D, LYPD3, MAL2, MALL, MGLL, MPZL2, MTPN, NAGK, NHERF1, PERP, PGAM1, PGD, PKP1, PKP3, PPIC, PPL, RAB10, RAB25, RAET1E, RAET1G, RBP1, RHCG, RHOV, S100A11, S100A14, S100A16, S100A2, S100A8, S100A9, SBSN, SCEL, SERPINB1, SERPINB13, SERPINB3, SERPINB4, SFN, SLPI, SPINK5, SPRR1B, SPRR2A, SULT2B1, SYNGR1, TECR, TENT5B, TGM1, TM7SF2, TMEM40, TOLLIP, TPD52L1, TXN, ZNF185

Column: mmc1.xlsx-Sup_T2-C4-Unnamed_8
Caption: Supplementary Material
Genes (100): ACP3, ADH7, AHNAK2, ALDH9A1, ARF5, ARLN, ASAH1, ATOX1, ATP6V1D, BICDL2, BNIPL, BSPRY, CD9, CDH1, CERS3, CERS4, CLDN4, CLDN7, CNN3, CTTNBP2, CYB5A, DBNL, DHCR24, DHRS1, DHRS4, DYNLL1, EEA1, EIF6, EML3, EPHX3, GGT6, GIPC1, GJB2, GJB5, GJB6, GRHL1, GRN, GSTA4, GSTP1, GUK1, HEBP2, HMGCS1, IL1RN, ITM2B, KLK10, KRT16, LGALS7, LRATD1, LYNX1, MAPK13, MBOAT2, MGST1, MPP7, MUC15, NAA20, NEBL, NECTIN1, NECTIN4, NMU, NUCB2, NUDT8, OTOP3, PDXK, PEPD, PGM2, PITX1, PLS3, PMVK, PTGR1, RDH12, RNH1, RPS6KB2, RRAGD, S100A10, SDC1, SDR16C5, SLC39A2, SMAGP, SMAP1, SPAG17, SPRR3, SQLE, STMP1, SUSD4, TACSTD2, TALDO1, TMED3, TMEM141, TMEM147, TMEM184A, TMEM79, TP53I3, TRIM29, TSPO, TUBA1C, TUBA4A, TUBB2A, TUBB6, UCHL3, ZNF750

Column: mmc1.xlsx-Sup_T2-C5-Supplementary_Table_2_Gene_cluster_identification_for_Figure_1_continued
Caption: Supplementary Material
Genes (100): ANLN, ANP32B, ARHGAP11A, ARL6IP1, ASPM, AURKA, AURKB, BIRC5, BUB3, CALM2, CBR1, CCNA2, CCNB1, CCNB2, CDC20, CDCA3, CDK1, CDKN3, CENPA, CENPE, CENPF, CENPW, CEP55, CKAP2, CKAP2L, CKS1B, CKS2, DCTN3, DDX39A, DEK, DEPDC1, DLGAP5, DTYMK, GPSM2, GTSE1, H2AX, H2AZ1, H2AZ2, HMGB1, HMGB2, HMGB3, HMGN2, HMMR, HNRNPA1, HNRNPA2B1, JPT1, KIF20B, KIF23, KIFC1, KNSTRN, KPNA2, KRT15, KRT5, LMNB2, LSM3, LSM5, MAD2L1, MKI67, MRPL51, MZT1, MZT2B, NMU, NUCKS1, NUDT1, NUF2, NUSAP1, PBK, PCLAF, PLK1, PLP2, PPIA, PRC1, PTMA, PTMS, PTTG1, RACGAP1, RAD21, RAN, SACK1D, SGO1, SGO2, SKA2, SLC25A5, SMC2, SMC4, SNRPB, SRSF3, STMN1, TMPO, TOP2A, TPX2, TUBA1B, TUBA1C, TUBB, TUBB4B, TYMS, UBE2C, UBE2S, UBE2T, ZWINT

Column: mmc1.xlsx-Sup_T2-C5-Unnamed_8
Caption: Supplementary Material
Genes (98): AKR1C1, ANAPC11, ANP32E, AOPEP, ATP1B3, ATP5IF1, BCL2L12, CBX3, CCDC34, CDC25B, CDCA8, CENPN, CKAP5, CNIH4, CYC1, DSC3, DYNLL1, ECT2, EEF1B2, EI24, EIF3F, EMC9, FBL, FOXM1, HINT1, HMGN1, HNRNPA3, HP1BP3, IGFBP2, ILF2, IMPA2, IMPDH2, KIF11, KIF20A, KIF22, KIF2C, KNL1, LDHB, LSM4, MIS18A, MIS18BP1, MLF2, MRPL27, MT2A, MXD3, MZT2A, NAA38, NCAPD2, NCAPG, NDC80, NEK2, NEURL1B, NOTCH1, NPM1, NUDCD2, PARK7, PHB2, PHF19, PHPT1, PRR11, PSRC1, PTGES3, RANBP1, RBM8A, RBMX, RHEB, RPA3, RPL10A, RPL15, RPL4, RPL7A, RPLP0, RPS3A, RPS7, RPS8, RPS9, RPSA, S100A2, SERBP1, SFN, SIVA1, SLC25A3, SNRPF, SPC25, SRSF2, SYPL1, TACC3, TIPE1, TK1, TKT, TPRKB, TRMT112, TROAP, TTK, U2AF1, YBX1, YBX3, YWHAQ

Column: mmc1.xlsx-Sup_T2-C6-Supplementary_Table_2_Gene_cluster_identification_for_Figure_1_continued
Caption: Supplementary Material
Genes (98): ACAP1, ACTB, ALOX5AP, ANKRD28, ARHGDIB, ARL4C, ARPC1B, B2M, BATF, BTG1, CCR6, CD2, CD37, CD3D, CD3E, CD3G, CD40LG, CD48, CD52, CD53, CD6, CD69, CD7, CD96, CELF2, CFL1, CKLF, CORO1A, COTL1, CXCR4, CYBA, CYTIP, DDX5, EEF1A1, EIF1, EMP3, EVL, FNBP1, FYB1, GMFG, GPR183, GPSM3, GZMA, HCST, HLA-A, HLA-B, HLA-C, ICAM3, ID2, IFITM2, IL22, IL2RG, IL32, IL7R, JAML, KLRB1, LAPTM5, LAT, LCK, LCP1, LGALS1, LIMD2, LSP1, LTB, MYL12A, OSTF1, PFN1, PPP2R5C, PTPN7, PTPRC, PTPRCAP, RAC2, RGS1, RORA, RPL10, RPL13, RPL28, RPLP1, RPS15A, RPS19, RPS27, RPS27A, S100A4, SARAF, SEPTIN6, SH3BGRL3, SPOCK2, SRGN, STK17A, STK17B, STK4, TBC1D10C, TMSB4X, TNFAIP3, TRAF3IP3, TRAT1, TSC22D3, VIM

Column: mmc1.xlsx-Sup_T2-C6-Unnamed_8
Caption: Supplementary Material
Genes (97): AAK1, ABI3, ABRACL, ADAM19, ANKRD12, ANXA6, APBB1IP, ARHGAP30, ARHGAP45, ARL6IP5, ASB2, BIN1, BIN2, BIRC3, C1orf162, CAPG, CCDC107, CD247, CD4, CD5, CD74, CD99, CDC42EP3, CMTM3, CREM, CST7, CXCR6, DOK2, EML4, ETS1, EVI2B, FERMT3, FMNL1, FXYD5, FYN, GNG2, GPR171, GPR65, GRAP2, GYPC, HCLS1, HLA-E, IDS, IKZF1, IL17A, IL17F, IL26, ITGB7, KLF6, LCP2, LDLRAD4, LEPROTL1, LPAR6, LPXN, MBNL1, MGAT4A, MYO1F, MYO1G, PLAAT4, PPP1R18, PTPN22, RAP1B, RASAL3, RCBTB2, RFLNB, RGS19, RHOH, RPL21, RPL23A, RPL3, RPL30, RPL34, RPLP2, RPS12, RPS25, RPS29, RPSA, RUNX3, SAMSN1, SCML4, SEPTIN1, SH3KBP1, SIT1, SKAP1, SPN, TAGAP, TGFB1, THEMIS, TMIGD2, TNFAIP8, TNFRSF1B, TNFRSF25, TNFSF12, TPT1, TTC39C, WIPF1, ZFP36L2

Column: mmc1.xlsx-Sup_T2-C7-Supplementary_Table_2_Gene_cluster_identification_for_Figure_1_continued
Caption: Supplementary Material
Genes (98): ANP32B, ATAD2, ATP1B3, BTG3, C1QBP, CDK4, CENPK, CENPM, CENPW, CKS1B, CSRP2, DEK, DHFR, DNAJC9, DNMT1, DTYMK, DUT, EEF1B2, FBL, FEN1, GGCT, GINS2, GMNN, H2AX, H2AZ1, H4C3, HELLS, HINT1, HMGB1, HMGB2, HMGN2, HNRNPF, KRT15, KRT5, LDHB, LSM4, MAD2L1, MCM3, MCM7, MZT2A, NAP1L1, NASP, NPM1, NUCKS1, NUDT1, ORC6, PA2G4, PARK7, PCLAF, PCNA, PLP2, PPIA, PTMA, RAN, RANBP1, RFC2, RNASEH2A, RPA3, RPL14, RPL26, RPL3, RPL5, RPL6, RPL7A, RPL8, RPLP0, RPS12, RPS2, RPS23, RPS3, RPS3A, RPS4X, RPS5, RPS6, RPS7, RPSA, RRM1, RRM2, S100A2, SET, SIVA1, SLBP, SLC25A5, SMC2, SMC4, SNRPB, SNRPD1, SRSF3, STMN1, TK1, TMEM106C, TUBA1B, TUBB, TYMS, UBE2T, USP1, YBX1, ZWINT

Column: mmc1.xlsx-Sup_T2-C7-Unnamed_8
Caption: Supplementary Material
Genes (99): ANXA5, ASF1B, ATP5MC3, BCL7C, CACYBP, CBR1, CBX3, CCDC34, CDCA4, CDK1, CDT1, CENPU, CHEK1, CKS2, CLSPN, DYNC2I2, ENO1, FAM111B, GCSH, H2AZ2, H3-3A, HMGN1, HNRNPA1, HNRNPA2B1, HNRNPA3, HNRNPAB, HNRNPD, HNRNPR, HSPD1, HSPE1, IFT25, IMPA2, IMPDH2, KPNB1, KRT14, LMNB1, LSM2, LSM3, LY6E, MAZ, MCM4, MCM5, MND1, MRPL11, MRPL51, MZT2B, NFIC, NOP56, NUCLEOLIN, PAICS, PARP1, PHB2, PHGDH, POLD2, PPM1G, PRC1, PRKDC, PSIP1, PTGES3, PTTG1, RAD23A, RAD51AP1, RFC4, RPL10A, RPL11, RPL15, RPL18, RPL19, RPL23, RPL29, RPL30, RPL32, RPL4, RPL9, RPLP1, RPS10, RPS14, RPS18, RPS24, RPS27A, RPS8, RPS9, SAC3D1, SERBP1, SFN, SMC3, SNRPF, SNRPG, SRSF2, SRSF7, SSRP1, SUMO2, SUPT16H, TFDP1, TMPO, TSEN34, U2AF1, UBE2I, XRCC5

Column: mmc1.xlsx-Sup_T2-C8-Supplementary_Table_2_Gene_cluster_identification_for_Figure_1_continued
Caption: Supplementary Material
Genes (98): A2ML1, ADH7, AHNAK, AHNAK2, ANXA1, AQP3, BARX2, CA12, CALML3, CAPN1, CD82, CD9, CDH1, CES2, CLCA2, CLTB, CRABP2, CSTA, CSTB, CTNND1, DHCR24, DSC2, DSC3, DSG3, DSP, DUOX1, EMP2, ENO1, EVPL, FABP5, GBP6, GJB2, GPR15LG, GRN, GSTP1, HSPB1, JAG1, JUP, KLF5, KLK11, KRT13, KRT4, KRT5, KRT6A, KRT6B, KRT6C, LAD1, LY6D, LYPD3, MAL2, MPZL2, MT-ATP6, MT-CO1, MT-CO2, MT-CO3, MT-CYB, MT-ND1, MT-ND3, MT-ND4, NDRG1, NECTIN1, NFE2L2, NOTCH3, P4HB, PERP, PGD, PITX1, PKM, PKP1, PKP3, PPL, PTPRF, RAB10, RHCG, RHOV, S100A11, S100A14, S100A16, S100A2, S100A8, S100A9, SBSN, SDC1, SERPINB13, SERPINB3, SERPINB4, SERPINB5, SFN, SLPI, SPINK5, SPINT2, SPRR1B, TACSTD2, TRIM29, TSPO, TXN, YWHAZ, ZNF185

Column: mmc1.xlsx-Sup_T2-C8-Unnamed_8
Caption: Supplementary Material
Genes (99): ACADVL, ADAM15, ALDH3A1, ALDH3B2, ALDH9A1, ANAPC7, ATP2A2, CANX, CAPNS2, CCND1, CD44, CERS3, CITED4, CLDN7, CLUH, CNOT12, CSNK1A1, CTNNBIP1, CTSB, CYP4B1, DAAM1, DAPL1, DMKN, DUOXA1, EIF4G1, EIF5A, ELL2, EMP1, EPHA1, ERBB2, FGFBP1, FGFR3, FXYD3, GJA1, GJB6, GLTP, GM2A, GPC1, GRHL1, GSTA4, HES2, HIBCH, HK1, HSPA4L, INPP1, IVL, KRT16, LAMP1, LAMP2, LGALS7B, LMAN2, LRATD1, LTB4R, MAF, MAFB, MALL, MAST4, MGLL, MPP7, MT-ND2, MT-ND5, MTSS1, MYCBP2, NAGK, NECTIN4, NHERF1, NIBAN2, PGM2, PPIC, PPP1R14B, PRDX1, PROM2, PTN, RAB25, RAB3D, RAPGEFL1, RGS12, RTL8C, SCEL, SEMA3F, SEMA4B, SLC38A2, SPPL3, SPRR2A, SREBF2, SULT2B1, SYTL1, TECR, TENT5B, TGM1, TMBIM6, TMEM184A, TMEM40, TMEM79, TMPRSS11A, TPD52L1, VCP, YBX3, ZNF750

Column: mmc1.xlsx-Sup_T2-C9-Supplementary_Table_2_Gene_cluster_identification_for_Figure_1_continued
Caption: Supplementary Material
Genes (98): ABI3, ACAP1, ACTB, ALOX5AP, APOBEC3G, ARHGDIB, ARPC1B, B2M, BTG1, CCL4, CCL5, CD2, CD247, CD27, CD37, CD3D, CD3E, CD3G, CD48, CD52, CD53, CD69, CD7, CD8A, CD8B, CD96, CD99, CFL1, CKLF, CORO1A, COTL1, CST7, CTSW, CXCR3, CXCR4, CYBA, CYTIP, EMP3, EVL, FYB1, GIMAP4, GIMAP7, GMFG, GPSM3, GZMA, GZMB, GZMH, GZMM, HCST, HLA-A, HLA-B, HLA-C, ICAM3, ID2, IFITM2, IL2RG, IL32, ITGB2, JAML, KLRD1, LAPTM5, LAT, LCK, LCP1, LGALS1, LIMD2, LSP1, LTB, MT-ND2, MYL12A, NKG7, PFN1, PLAAT4, PRF1, PTPN7, PTPRC, PTPRCAP, RAC2, RPL10, RPL21, RPS15A, RPS27, RPS27A, RPS29, RUNX3, S100A4, SH3BGRL3, SIT1, SRGN, STK17A, STK17B, TBC1D10C, TMSB4X, VIM, WIPF1, XCL1, XCL2, ZNF683

Column: mmc1.xlsx-Sup_T2-C9-Unnamed_8
Caption: Supplementary Material
Genes (95): AKNA, ANXA6, APBB1IP, ARHGAP30, ARHGAP45, ARHGAP9, ARL4C, BIN1, BIN2, CCDC107, CCND3, CD6, CD74, CDC42EP3, CELF2, CHST12, CMTM3, CRIP1, CXCR6, CYTH4, DOK2, EEF1A1, EMB, ETS1, EVI2A, EVI2B, FERMT3, FMNL1, FXYD5, FYN, GIMAP1, GIMAP5, GIMAP6, GLIPR1, GLIPR2, GNG2, GRAP2, GYPC, HCLS1, HLA-E, HLA-F, HOPX, IFNG, IKZF1, IL16, IL2RB, IL7R, ISG20, ITGA1, ITGAL, ITGB7, ITM2C, KLRB1, KLRC1, LAG3, LCP2, LEPROTL1, MATK, MSN, MYO1F, MYO1G, NCF1, PAXX, PIP4K2A, PLEKHF1, PPP1R18, PSMB9, PSTPIP1, PTGER4, PTPN22, RASAL3, RGL4, RGS1, RGS10, RHOF, RHOH, RPL23A, RPL34, RPL41, RPLP2, RPS26, RPS4Y1, SAMSN1, SARAF, SEPTIN1, SEPTIN6, SKAP1, SPN, SPOCK2, STK4, SUSD3, SYTL3, TRAF3IP3, TSC22D3, ZFP36L2

Column: mmc1.xlsx-Sup_T2-C10-Supplementary_Table_2_Gene_cluster_identification_for_Figure_1_continued
Caption: Supplementary Material
Genes (98): ACSL4, ALOX5, ALOX5AP, ANKRD28, ARHGAP18, ARHGDIB, ARHGEF6, ASAH1, B2M, BMP2K, BTG1, BTK, CAPG, CD37, CD44, CD52, CD63, CD69, CD84, CKLF, CLU, CPA3, CST3, DDX5, DUSP6, EMP3, FAU, FCER1A, FCER1G, FOSB, FOXP1, FTH1, FTL, FXYD5, GATA2, GCSAML, GLUL, GMPR, H3-3B, HDC, HPGD, HPGDS, IDS, IL33R, ITM2C, JUN, JUND, KIT, KRT1, LAPTM4A, LAPTM5, LAT, LAT2, LGALS1, LTC4S, LYL1, MAOB, MLPH, MYADM, NCF4, NICOL1, NR4A2, NSMCE1, PRKCB, PTGS1, PTMA, RAB32, RAC2, RGS1, RGS10, RGS13, RGS2, RHEX, RHOBTB3, RPL10, RPL34, RPL36AL, S100A4, SAMSN1, SARAF, SDCBP, SELENOK, SLC18A2, SLC2A3, SLC45A3, SRGN, TESC, TIMP1, TIMP3, TMSB4X, TPSAB1, TSC22D3, TUBA1A, TYROBP, UBB, VIM, VWA5A, ZEB2

Column: mmc1.xlsx-Sup_T2-C10-Unnamed_8
Caption: Supplementary Material
Genes (96): ABCC4, ADGRE2, AHR, AKAP12, AKAP13, ALDH1A1, AP1S2, ARMH1, ATP6V0A2, BEX4, BIRC3, BST2, BTG2, C1orf162, CADPS, CALB2, CATSPER1, CD22, CD48, CD83, CELF2, CIRBP, CLIC1, CNRIP1, CSF2RB, CTNNBL1, CTSW, CYBA, DDAH2, DHRS7, DLC1, DUSP10, EEF1A1, ELF1, FERMT2, GALNT6, GMFG, GNPTAB, GPR34, GPR65, GPX1, GRAP2, HAVCR2, HS3ST1, HSD17B12, HSP90AB1, IFITM2, JUNB, KDM6B, KLF6, KLRG1, LCP1, LCP2, LIF, LPCAT2, MAML1, MATK, MITF, MS4A2, MSRA, MT-ND2, NFKBIA, NR4A1, NTRK1, NUDT14, OAZ2, PLAT, PLIN2, PMEPA1, PMP22, PROCR, PTPN6, PTPN7, QPCT, RASGEF1B, REL, RENBP, RHOH, RNF130, RPL30, S100A6, SDSL, SH3BGRL3, SKAP1, SMYD3, STK17B, STK4, STX3, SVOPL, SWAP70, TESPA1, TMEM273, TNFAIP3, TNFSF12, TSC22D1, TXNIP

Column: mmc1.xlsx-Sup_T2-C11-Supplementary_Table_2_Gene_cluster_identification_for_Figure_1_continued
Caption: Supplementary Material
Genes (100): ADAM28, AIF1, ARHGDIB, ATP5F1E, B2M, CALR, CD27, CD63, CD74, CD79A, CRELD2, CRIP1, CTSH, CTSS, CTSZ, CYBA, CYTIP, DERL3, DNAJB9, EAF2, EMP3, EVI2B, FCGR2B, FCGRT, FGL2, FKBP2, FTL, GLIPR1, GLRX, GMFG, GPR183, GPSM3, HCLS1, HERPUD1, HLA-A, HLA-B, HLA-C, HLA-DMA, HLA-DMB, HLA-DPA1, HLA-DPB1, HLA-DQA1, HLA-DQB1, HLA-DRA, HLA-DRB1, HSP90B1, HSPA5, ICAM3, IGLL5, ISG20, ITM2C, JCHAIN, KRTCAP2, LGALS1, LSP1, LY96, LYZ, MANF, MCL1, MEF2C, MS4A6A, MYDGF, MZB1, NCF1, NCF4, NPC2, OAZ1, PDIA4, PDIA6, PIM2, PLEKHO1, PPIB, PSAP, RGS1, RNASET2, SDF2L1, SEC11C, SEC61B, SEC61G, SEC62, SERF2, SERP1, SLAMF7, SPCS2, SPCS3, SPI1, SRGN, SSR3, SSR4, TIMP1, TMEM258, TNFRSF17, TRAM1, TSC22D3, TYMP, TYROBP, UBE2J1, VIM, VOPP1, XBP1

Column: mmc1.xlsx-Sup_T2-C11-Unnamed_8
Caption: Supplementary Material
Genes (98): A1BG, ADA2, ALG5, ANXA5, ARPC1B, ARSA, ATP6V0B, BASP1, BST2, C1QA, C1QC, CCDC107, CCDC88A, CCPG1, CD53, CKLF, CLEC10A, CLPTM1L, CNPY3, COTL1, CSF1R, CYBB, DDOST, DNAJB11, DNAJC3, DPP7, ENTPD1, ERLEC1, FCER1G, FCRL5, FKBP11, FOSB, FTH1, GABARAP, GLCCI1, GNG7, GPR160, GRB2, GTF3A, HEXB, ICAM2, IFNAR2, IGF1, IL2RG, ITGB2, LAPTM5, LCP1, LGALS9, LST1, MEI1, MGAT1, MT-ND3, MYADM, NICOL1, ORAI2, OST4, PABPC4, PKIB, PLEK, PLPP5, POU2AF1, PRDX4, PTPRC, RAP1A, RNASE6, RPN1, RPN2, RRBP1, SAMHD1, SARAF, SEL1L, SEL1L3, SELENOK, SELENOM, SELENOS, SLC16A3, SMAP2, SPAG4, SPCS1, STK17B, SUB1, SYNGR2, TAGAP, TAPBP, TENT5C, TFF1, TFF2, TMBIM6, TMEM230, TMSB4X, TOR3A, TXNDC11, TXNDC15, TXNDC5, UCP2, VSIR, WIPF1, ZBTB38

Column: mmc1.xlsx-Sup_T2-C12-Supplementary_Table_2_Gene_cluster_identification_for_Figure_1_continued
Caption: Supplementary Material
Genes (100): A2M, ACVRL1, ADGRL4, ANXA5, APP, AQP1, B2M, CALD1, CAV1, CAVIN1, CAVIN3, CD63, CD81, CD99, CLEC14A, CLIC4, CNN3, COL15A1, COL18A1, COL4A1, COL4A2, COX7A1, CRIP2, CST3, CTSZ, DAB2, DLC1, DPYSL2, EGFL7, EID1, ENG, EPAS1, ETS1, F2R, FCGRT, FSTL1, GNAI2, GNG11, GSN, HEG1, HLA-A, HLA-B, HLA-C, HSPG2, HTRA1, ID3, IFI27, IFITM2, IFITM3, IGFBP4, IGFBP7, IL6ST, ITGB1, JUN, JUND, KLF2, LAMA4, LGALS1, LHFPL6, MGP, MYH9, MYL9, NHERF2, NNMT, NPDC1, NR2F2, PLPP1, PLPP3, PLVAP, PMP22, PRSS23, RAMP2, RCN1, SELENOM, SERPING1, SERPINH1, SLC2A3, SOCS3, SPARC, SPARCL1, SPRY1, SPTBN1, STOM, TACC1, TCF4, TGFBR2, THY1, TIMP1, TIMP2, TIMP3, TMEM204, TMSB4X, TNS2, TSPAN4, TUBA1A, TXNIP, VAMP5, VIM, ZFP36, ZFP36L2

Column: mmc1.xlsx-Sup_T2-C12-Unnamed_8
Caption: Supplementary Material
Genes (100): ADIRF, AHR, APLP2, ARHGAP29, BMPR2, C11orf96, CCDC85B, CCN2, CD151, CD34, CD59, CD93, CLDN5, COL6A1, COL6A2, CYB5R3, CYGB, CYYR1, DDX17, DDX5, ECE1, ECSCR, EHD2, ELK3, EMCN, ENTPD1, ESAM, ETS2, EVA1B, FAM13C, FOS, GASK1B, GIMAP1, GIMAP4, GIMAP7, GMFG, HLA-DPB1, HLA-E, IFI6, IFITM1, IL1R1, ITIH5, ITM2B, JAM2, JUNB, KCTD12, KLF9, LAMB1, LAMB2, LAMC1, LAPTM4A, LDB2, LEPROT, LIMS2, LMO2, LPP, MEF2C, MMP2, MMRN2, MYLK, NFIB, NID1, NOSTRIN, NRP1, NUAK1, PCDH17, PHACTR2, PKIG, PLXND1, POSTN, PTPRM, PXDN, RABAC1, RAMP3, RBPMS, RFLNB, RHOC, RNASE1, ROBO4, RPS6KA2, RUNX1T1, S100A13, SEC62, SH3BP5, SLCO2A1, SLFN5, SOCS2, SOX18, STING1, TCIM, TFPI, TM4SF18, TNXB, TSC22D1, TSHZ2, VWF, WWTR1, ZBTB20, ZEB1, ZFP36L1
